Paper: PMC9223142
Source: Rummagene, which extracts columns of genes from supplementary tables. Genes are given as human symbols even where the study used another organism, and not in the table's order.

Column: genes-13-00955.nxml--Comparing_Group
Caption: in lettuce, we defined six comparing groups to detect the DEGs (Figure 3 and **Table 1**)  Differential gene statistics in six comparison groupsG1G2G3G4G5G6
Genes (5): BAG6, CLIC1, C6orf47, GPANK1, PRB3
